Paper: PMC4657988
Gene lists read by software from the paper's tables and supplementary files (Rummagene). Names were converted to human gene symbols, whatever the organism studied; row order is not kept.

Column: pone.0143607.s005.docx-0-Gene; pone.0143607.s002.docx-0-SNP
Caption: without any MetS components as controls, yielded results confirming most of the above findings (**S5 Table**)  Associations between SNPs with MetS T2D and non-MetS T2D compared with non-MetS super controls in DMS.Abbreviations: BMI, body mass index; Chr, chromosome; CI, confidence interval; DMS, Chinese National Diabetes and Metabolic Disorders Study; MetS, metabolic syndrome; OR, odds ratio; SNP, single nucleotide polymorphism; T2D, type 2 diabetes. a Previously reported risk alleles for T2D are shown in bold and underlined. OR and 95% CI are indicated for the reported T2D risk allele of each SNP using logistic regression under an additive assumption using the following models: model 1, age and sex were adjusted as co-variables; and model 2, age, sex, and BMI were adjusted. Associations with P values < 0.05 are shown in bold and underlined.(DOCX)  Click here for additional data file
Genes (19): GCKR ADAMTS9 PRC1 WFS1 PPARG NOTCH2 HNF1B JAZF1 TCF7L2 KLF14 TP53INP1 CDKAL1 HHEX ZFAND6 BCL11A FTO ARAP1 KCNQ1 ZBED3

Column: pone.0143607.s001.docx-0-Gene
Caption: on 229 genotyping duplication was 100%. Information of the genotyped SNPs is listed in **S1 Table**  Information of SNPs genotyped in the present study.Abbreviations: CHB, Han Chinese; Chr, chromosome; EU, European; HW-P Control, Hardy-Weinberg equilibrium in controls; HW-P T2D, Hardy-Weinberg equilibrium in T2D patients; MAF, minor allele frequency; SNP, single nucleotide polymorphism; T2D, type 2 diabetes. a Previously reported risk alleles for T2D are shown in bold and underlined. b The allele frequencies of the minor allele in the present study. c Allele frequencies of the minor allele in CHB and CEU populations of 1000 Genome Project. d The nearest gene is provided if a SNP is located in the intergenic region.(DOCX)  Click here for additional data file
Genes (13): TP53INP1 TCF7L2 KCNQ1 ARAP1 GCKR HNF1B NOTCH2 WFS1 PPARG PRC1 CDKAL1 FTO JAZF1
